Gene lists read by software from the paper's tables and supplementary files (Rummagene). Names were converted to human gene symbols, whatever the organism studied; row order is not kept.

Genes (14): GCLM, CYP1A1, TIPARP, UGCG, ATP9A, HMOX1, BAG3, NQO1, SQSTM1, KCTD5, EREG, RND3, CHMP1B, SOX9
Column: 41598_2017_Article_6355.nxml--Gene_Name
Caption: involved in the Nrf2 pathway were used as seed genes for the DECA algorithm. 283**4**  Expression changes upon coffee exposure of genes identified using the DECA algorithm in AhR and Nrf2 pathwaysCYP1A1TIPARPATP9AUGCGCHMP1BEREGRND3SQSTM1HMOX1NQO1BAG3SOX9TXNRDGCLMKCTD5

Paper: PMC5533711
